Source: Rummagene, which extracts columns of genes from supplementary tables. Genes are given as human symbols even where the study used another organism, and not in the table's order.

Genes (824): ABCA1, ABL1, ACBD3, ACKR2, ACSL1, ADAM17, ADCYAP1, ADD2, ADIPOQ, ADRB1, ADSS1, AFP, AGAP4, AGER, AGFG2, AGO2, AGT, AGTR2, AICDA, AIF1, AKT1, ALB, ALDH1A2, ALOX5AP, AMIGO1, ANK3, ANKFY1, ANKRD11, ANKZF1, ANO1, ANXA1, APLNR, APOA4, APOBEC3A, APOE, APOH, APOL3, APP, APPL1, ARHGEF12, ASB4, ASCL2, ATF6B, ATOH8, ATP13A2, ATP1A1, ATP1A2, ATP1B3, ATP2B2, ATP5F1A, ATP6V0A1, ATP6V0D1, ATP6V0D2, ATP6V1B2, ATP6V1F, ATP8A2, ATR, B3GNT8, B4GALT1, BAIAP2L1, BAIAP2L2, BAK1, BAX, BCL2, BMP4, BMP7, BRAF, BRSK2, BST2, C1QBP, C1QTNF2, C4BPA, C9orf72, CA2, CA7, CACNA1H, CACNA2D1, CALCA, CALM2, CAMSAP3, CARD16, CARD9, CARTPT, CASK, CASP2, CASP3, CATSPER1, CAV2, CBL, CCL19, CCL2, CCL21, CCL3L3, CCL4, CCL8, CCN2, CCN3, CCND1, CCNI, CD109, CD1C, CD40, CD40LG, CD9, CDC14B, CDC37, CDC42, CDC42EP4, CDC42EP5, CDC42SE2, CDC5L, CDK5RAP2, CDON, CDYL2, CELSR1, CENPT, CEP89, CEP97, CFHR1, CHD7, CHMP1A, CHMP2B, CHODL, CHRNA7, CHUK, CIDEB, CITED1, CLASP2, CLCN2, CLEC14A, CLEC4G, CLIP3, CLK4, CLPB, CLSPN, CNOT4, CNOT6L, CNOT8, CNTN4, COL2A1, COL6A2, COX10, COX18, CPEB2, CPN2, CPNE1, CR1, CREB1, CRHR1, CRIPTO, CRISP1, CRTAC1, CSN1S1, CSNK1D, CSNK2B, CST3, CTBP2, CTH, CTNNA1, CTSB, CTSG, CTTN, CXCR4, CYFIP1, CYP2C19, CYP2F1, DAXX, DBN1, DDB1, DDT, DEFA1, DHFR, DHODH, DHRS7C, DKK1, DLG3, DLG5, DLX1, DNAH6, DNAJA3, DNAJC19, DNAJC27, DNAJC3, DNASE1, DNMT3A, DNTT, DOCK5, DOK6, DPEP1, DRD3, DRD4, DTX1, DTX3L, DUSP1, DUSP10, DUSP9, DVL3, DYRK1A, DZIP1, E2F1, EDNRB, EHMT1, EIF2AK4, ELF1, ELOVL5, EMX1, ENTPD6, EPAS1, EPB41L5, EPHB2, ERCC2, ESCO1, ETV6, EXOSC3, EXTL2, EZH2, F2, F2R, F3, FABP5, FADS2, FANCA, FASTK, FBLN1, FBXO7, FBXW7, FCGR2A, FCN1, FDXR, FERMT1, FES, FFAR2, FGF10, FGF2, FGF23, FGFR3, FGR, FIGNL1, FKBP1B, FLT3, FMN1, FMR1, FNIP1, FOXC1, FOXC2, FOXG1, FOXP1, FPR3, FSTL4, FURIN, FYN, FZD1, FZD7, G6PD, GAA, GABRA5, GAD1, GAK, GALNT9, GAS6, GATA1, GATA3, GATA6, GATC, GBP6, GCG, GCLC, GCSAML, GDF5, GDF9, GEMIN5, GEN1, GFM1, GFRAL, GH1, GH2, GHRL, GJD3, GLRX, GMFB, GNA12, GNAI1, GNAT1, GOSR1, GPD1, GPD2, GPHB5, GPKOW, GPLD1, GPM6A, GPX4, GRAMD1C, GRB7, GRID1, GRIN2B, GRK4, GTF2H1, GTF2H5, GTPBP3, GTSE1, GUCY1A1, H1-8, H2BC12, H2BC12L, H2BC17, H3C8, H4C1, H4C11, H4C7, HAMP, HAND1, HES1, HFE, HHAT, HINT1, HK1, HLA-DOB, HLA-F, HMGB1, HNRNPL, HOXA5, HOXB7, HRH2, HSF1, HSP90AB1, HSPD1, HTN1, HTR1B, IAPP, ICAM1, IFNA2, IFNLR1, IFT52, IFT81, IGF1, IHH, IL10, IL13, IL15, IL1B, IL1RAP, IL2, IL25, IL27RA, IL4, IL4R, IL6, IL7R, ILK, INHBB, INO80, IPO4, IRAK3, IRF4, IRS2, ISL1, ITCH, ITGB1BP1, ITPK1, ITPR3, JAG1, JAGN1, JAK1, JAK2, JAK3, JARID2, JDP2, JPH1, JUN, KANK2, KCNB1, KCNG1, KCNG2, KCNK15, KCNQ1, KCNS1, KDM3A, KDM4C, KDR, KIF13B, KMT2D, KRT4, KRTAP20-1, KRTAP5-2, LAMC1, LCE1C, LCN1, LCN2, LDB2, LEF1, LEP, LHX8, LHX9, LIPG, LMNA, LPAR4, LPL, LRG1, LRP5, LRRK2, LRRTM2, LSR, LTK, LY96, LYN, MAGOHB, MAP2, MAP3K11, MAP3K3, MAP3K5, MAPK1, MAPK11, MAPK14, MAPK3, MAPK9, MAZ, MBD3, MCOLN1, MDFIC, MED12, MEF2A, MEGF8, MEIOB, METRNL, MGAT3, MICAL1, MIEF2, MKKS, MMP20, MNAT1, MRPS2, MSTO1, MTMR1, MTREX, MUCL1, MYC, MYD88, MYH15, MYO18B, MYSM1, NAA15, NAPA, NCAPD2, NCK1, NCOA5, NCS1, NDEL1, NDUFS1, NDUFS6, NECTIN2, NEDD4L, NEDD9, NEFL, NEK10, NEK2, NEU4, NF1, NF2, NFKBIZ, NLGN1, NLGN2, NLRC5, NMRK1, NOC2L, NOD2, NOG, NOS1, NOS1AP, NOS3, NOTCH1, NOX1, NOX5, NPPC, NR0B2, NR1D2, NR2C1, NR5A2, NRCAM, NTN1, NTNG1, NTRK1, NUDT11, NUP133, NUP35, NUP58, NUP93, NUPR2, NXF2B, OAZ2, OPN1LW, OPRM1, OR13F1, OR2M5, OR51E1, OR56A5, OR5A2, OR5H1, ORC5, OSBPL8, OSR2, OTULIN, P2RX1, P2RX2, P2RX6, P2RX7, P2RY1, P4HB, PARK7, PARVA, PATZ1, PBX1, PCDHGB1, PCIF1, PCNA, PCSK4, PCSK9, PGAM1, PHOX2B, PI4K2A, PIAS1, PID1, PIH1D1, PIK3R1, PIKFYVE, PIM1, PIN1, PIP4K2C, PIRT, PITX1, PIWIL2, PLA2G4F, PLB1, PLCB1, PLCB2, PLEKHA1, PLN, PLXNB3, PMAIP1, PODXL, POLB, POPDC1, POR, PPARA, PPARG, PPM1A, PPM1G, PPP1R14C, PPP1R36, PPP1R9A, PPP2R3B, PPP3CA, PPT1, PRKAA1, PRKCB, PRKCD, PRKCE, PRKCH, PRKN, PRRX1, PSAPL1, PSEN1, PSMA6, PSMB10, PSMB11, PSMB3, PSMB7, PSMC4, PSMC5, PSMD12, PSMD2, PSME2, PSME4, PTAFR, PTEN, PTGFR, PTH, PTH1R, PTK2B, PTPN6, PTPRC, PTPRO, PTX3, PUM2, RAB21, RAB30, RAB3GAP1, RAB40A, RAC2, RAC3, RACGAP1, RACK1, RAD23A, RANBP2, RARA, RARB, RASIP1, RBBP4, RBP4, RDH10, RDH12, RECQL, REG1A, REG3G, RELN, RGN, RGS2, RHOG, RHOXF1, RIPK2, RNF125, RNF168, RNF216, RNF26, RNF4, ROBO1, ROBO4, ROCK1, ROCK2, RPS15, RPS20, RPS26, RPS4Y1, RPS6KB1, RPS9, RRAGC, RTN4RL2, RUNX1, RUVBL1, RXRG, SAG, SALL1, SAR1A, SAR1B, SASH1, SCD5, SCN9A, SEC13, SEC16A, SEC22B, SEMA3B, SEMA5B, SEMA6A, SEMA7A, SERGEF, SERINC5, SERPINA10, SERPINB3, SERPINF1, SERTAD3, SETD2, SETD6, SEZ6, SFRP1, SH3GL1, SHH, SHISA6, SIAH3, SIK1, SIK2, SIN3A, SIRT1, SIRT2, SIRT4, SIX3, SKOR1, SLC1A7, SLC25A1, SLC25A24, SLC25A32, SLC25A6, SLC30A8, SLC37A4, SLC39A11, SLC5A6, SLC6A20, SLC7A11, SLC8A1, SLF1, SLMAP, SMAD3, SMAD7, SMARCA4, SMC1A, SMC5, SMIM14, SNAI1, SNCA, SNW1, SOCS1, SOD1, SOS1, SOX4, SOX6, SP100, SPAG6, SPART, SPATA4, SPPL3, SRC, SRF, SRI, SRSF1, SSBP4, SSR1, ST6GALNAC1, STPG4, STX1A, STXBP5L, SULT1C4, SURF1, SYF2, SYK, SYN1, SYN3, SYNE2, SYT11, SYT8, TAB3, TAF9B, TAS2R19, TAS2R46, TBC1D28, TDRD9, TERB2, TESC, TET3, TFDP1, TGFB1, THBS1, THOC1, THY1, TICAM1, TICRR, TLR7, TMEM131L, TMEM14A, TMEM176B, TMIGD2, TMTC2, TNC, TNF, TNFAIP3, TNFRSF10A, TNFSF18, TNKS, TNMD, TNR, TOP2A, TP53INP1, TP63, TPCN2, TPM1, TPST1, TRAF2, TRAF6, TRAPPC11, TREM2, TRIM2, TRIM44, TRIM58, TRIOBP, TRIP12, TRMO, TRMT2B, TRO, TSC1, TSG101, TSKU, TSPY2, TUBGCP6, TWIST1, TXN, TYMS, UBB, UBE2G2, UBE2S, UBQLN1, UBR4, UBXN8, UCN, UCP1, UFSP2, UGT2B15, ULK2, UNG, URI1, USP46, USP50, USP8, USP9Y, VAPB, VEGFA, VIL1, VPS18, VPS35, WAPL, WDR36, WHAMM, WLS, WNK3, WNT11, WNT2B, WNT3, WNT3A, WNT4, WNT7A, WNT7B, XCL1, XPO4, YJU2, YWHAZ, YY1, ZAP70, ZBTB7B, ZC3H13, ZEB1, ZFPM1, ZFPM2, ZMPSTE24, ZNF516, ZNF658, ZNF675, ZP3, ZPR1
Column: bt-30-1-98-supple2.xlsx-GO_BP-Unnamed_150

Genes (818): AAAS, ABAT, ABCB1, ABCB7, ABCD1, ABCD2, ABL1, ACACA, ACMSD, ACSL3, ACSM2A, ACSM3, ACSM5, ACTN2, ADAM15, ADCY10, ADCY8, ADIPOQ, ADORA2A, AGK, AGRP, AGT, AGTR2, AICDA, AIRE, AKAP13, AKT2, ALDH3A2, ALOX12B, AMBP, AMPD2, ANK3, ANXA13, ANXA2, ANXA3, AP1B1, AP1G1, AP1S3, APAF1, APLF, APOA2, APOB, APOBEC3F, APOL1, APP, APPL2, AQP1, ARC, ARFGEF3, ARHGAP1, ARHGAP40, ARHGDIA, ARHGEF5, ARPIN, ARRB1, ARRDC3, ARV1, ASB15, ATAD5, ATF4, ATG5, ATP1A3, ATP2B3, ATP6V0C, ATP6V1C2, ATRX, ATXN2, ATXN3L, AURKA, AVP, AVPR1A, BAD, BAK1, BATF2, BAX, BCAS3, BCL10, BCL11A, BCL11B, BCL2, BEST2, BGLAP, BLM, BMP4, BMP5, BMP7, BMP8B, BMPR1B, BNC2, BRD7, BRINP1, BTK, C1QTNF1, C1QTNF2, C1QTNF3, C1RL, C2CD2L, C4BPB, C9orf72, CACNA1D, CACNA1S, CACNB2, CALHM1, CALM1, CALM3, CALR, CAMK2B, CAPZB, CARTPT, CASR, CATSPER2, CAV1, CAV2, CBFB, CBLC, CBY1, CCL11, CCL19, CCL20, CCL24, CCL3, CCL4, CCL5, CCNB1, CCND2, CCNJ, CCNJL, CCR1, CCR7, CCSAP, CD1D, CD200R1, CD2AP, CD36, CD40, CD40LG, CD74, CDAN1, CDC14A, CDH1, CDK5R1, CENPQ, CEP20, CEP57, CER1, CFAP263, CFHR2, CHCHD1, CHMP2B, CHMP4A, CHMP5, CHMP7, CLEC4D, CLSTN1, CLU, CNGA3, CNIH2, CNN2, CNOT10, CNOT9, CNTN2, COL3A1, COL6A3, COMT, COPS5, CORO1A, COX11, COX7A2L, CPS1, CR1, CRB3, CREBBP, CREBL2, CRH, CRHBP, CRLF1, CROT, CRTAM, CRYGB, CSNK1A1L, CSNK1G1, CSNK2A1, CSNK2B, CT45A10, CTDP1, CTNNA2, CTNNB1, CTSD, CTSH, CTSV, CUL7, CX3CL1, CX3CR1, CYBA, CYP2C8, CYP2J2, CYP3A4, DAB2, DBNL, DCC, DCTN5, DDHD2, DDX1, DDX39B, DDX42, DEFA4, DEFB1, DEPDC5, DHCR24, DHX36, DHX58, DISC1, DLG4, DLX1, DLX2, DMAP1, DNAH8, DNASE1L1, DNASE2, DPH1, DRAM2, DSCAM, DSP, DTL, DTX3L, DUSP21, DUSP3, DVL2, DYNC2I1, DYNLRB2, E4F1, ECT2, EDN1, EDN3, EFNA1, EFNA5, EFNB2, EIF2AK4, EIF4E, EIPR1, ELANE, ELF2, ELL, ELMOD2, ELOVL7, EMILIN1, EMX2, EN1, ENTPD2, ENY2, EOMES, EP300, EPHA1, EPHB3, EPPK1, ERCC6, EREG, ERO1B, ESPN, EXOSC4, EXTL3, EYA4, EZH1, EZR, F2R, F5, F7, FANCC, FAP, FARSA, FASLG, FAT4, FBF1, FBLN1, FBXL22, FBXL7, FBXO11, FBXW11, FCER1G, FCGR2B, FERMT1, FGD1, FGF19, FGF3, FGFR1, FGR, FHOD3, FIGNL1, FN1, FOXC1, FTL, FXN, FZD1, FZD5, FZD8, GABRA1, GABRB2, GAK, GALR2, GAPDH, GART, GATA2, GATA4, GBP1, GBX2, GCGR, GCLM, GCSAML, GDF6, GFI1, GHR, GHRH, GHRL, GLIS1, GLIS2, GMNN, GNA15, GNAI2, GNAQ, GNAT3, GNG2, GOLGA2, GOLPH3L, GOSR2, GPD1L, GPER1, GPI, GPLD1, GPR149, GPR21, GPR37L1, GPX1, GRID2, GRIN2C, GRIP1, GRIPAP1, GSK3B, GSR, GSTT2B, GTF2H2, H2BC21, H3C12, H4C14, H4C15, H4C3, H4C4, HAUS1, HDAC2, HEATR3, HECA, HERC5, HERC6, HES1, HEXIM2, HEY1, HINFP, HLA-A, HLA-E, HLA-G, HMGA2, HMGB2, HOXA6, HOXB8, HSPA13, HSPA1A, HSPB6, HSPD1, HTN3, HTR2B, HTRA1, HYAL2, ICAM1, ICOSLG, IFNA1, IFNLR1, IFT80, IGL, IL10, IL15, IL1B, IL23R, IL2RA, IL4, IL5, IL6, ILF3, INA, INAVA, INPP5F, INS, INTU, IP6K1, IPMK, ISL1, ITGAM, ITGB1, ITIH2, ITPR1, ITPR2, JAK3, JMY, JUN, JUNB, JUP, KCNAB1, KCNJ2, KCNRG, KCNS2, KCNV1, KDM1A, KIF14, KIF20B, KIT, KLHL22, KLKB1, KRT5, KRTAP20-2, KRTAP5-6, LACTB2, LAMTOR1, LAPTM4B, LARS2, LCE1D, LCK, LEF1, LEP, LFNG, LIN7A, LMOD3, LOXL2, LRG1, LRRC10, LRRK1, LSM1, LSM14A, LTA, LTK, LY96, LYN, MACF1, MACIR, MACROH2A1, MAD1L1, MAP2K1, MAP3K7, MAP4, MAPK1, MAPK3, MARK4, MBD6, MC1R, MEF2C, MEOX2, MESP1, MET, MIOX, MMP8, MOS, MPC2, MRGPRX2, MRI1, MRPL37, MSH2, MTCL1, MTOR, MYL11, MYOD1, MYOM1, MYORG, MYSM1, NAA10, NAP1L2, NAPEPLD, NCF1, NCOA1, NCSTN, NDUFS2, NECTIN2, NEFL, NEGR1, NEUROD2, NF2, NFASC, NFE2L1, NFE2L2, NFKBIZ, NLE1, NLRP1, NMUR2, NOS1, NOS2, NOX4, NPC1, NPHS1, NPM1, NPR1, NQO1, NR2C2, NR4A2, NRP1, NSD2, NSMCE4A, NT5C1A, NTF3, NTRK1, NTRK2, NUP107, NUP50, NUP58, NXN, OAS3, OR10A5, OR10J1, OR2M3, OR5A1, OR5T1, OSGIN1, OSTM1, OTUD7B, P2RX4, P2RY10, P2RY6, PAEP, PAK1, PARP14, PCDHGA11, PCGF2, PCSK4, PCSK6, PDCD10, PDPK1, PGD, PGP, PHB2, PICALM, PIP4P2, PITX3, PKIG, PLA2G2D, PLA2G2E, PLA2G6, PLAGL2, PLCB1, PLCD1, PLCH1, PLEKHA2, PLEKHO1, PLIN5, PLPP3, PLXND1, PML, PNPT1, POM121L12, POU4F2, PP2D1, PPARA, PPARD, PPARGC1B, PPIB, PPP1R13B, PPP2CA, PPP2CB, PRCP, PRDM1, PRDX3, PRELID1, PREPL, PRKAA2, PRKAG1, PRKAG3, PRKCE, PRKCI, PSEN1, PSEN2, PSMA7, PSMA8, PSMB11, PSMB4, PSMC1, PSMC5, PSMC6, PSMD13, PSMD3, PTGIS, PTH1R, PTK2, PTK2B, PTPRJ, PTPRN2, PTPRS, PYDC1, RAB11FIP5, RAB13, RAB18, RAB7A, RAB8B, RAC3, RAF1, RALB, RARB, RARG, RASA1, RBBP7, RBKS, RBM15, RBM26, RBP4, RBPJ, RC3H1, RCVRN, RDX, RECQL5, REL, RELA, RETSAT, RGCC, RHOA, RHOBTB2, RHOG, RIMS1, RNASEL, RNF133, RNF17, RNF6, ROCK1, ROCK2, ROR2, RPA1, RPGRIP1L, RPL13A, RPS14, RPS21, RPS27, RPS27A, RPS5, RPUSD4, RRM2B, RSL1D1, RSRC1, RUFY3, RYR1, SAMM50, SARM1, SASH1, SASH3, SBDS, SCMH1, SCN10A, SDC4, SDHAF2, SDK2, SEC13, SELENOS, SEMA3E, SEMA4G, SEMA5B, SEMA6D, SENP2, SERINC1, SERP2, SERPINA12, SERPINA2, SETDB1, SFRP1, SFRP2, SH3GL2, SHC2, SHH, SHISA7, SIGLEC15, SIPA1L1, SIRT3, SIX3, SKI, SLC10A4, SLC16A6, SLC25A10, SLC2A4, SLC32A1, SLC35H1, SLC39A11, SLC39A3, SLC4A7, SLC4A9, SLC6A2, SLC6A4, SLC9A1, SLC9B2, SLITRK3, SLITRK5, SLX4, SMAD1, SMAD2, SMAD3, SMAD4, SMARCB1, SMC3, SMYD3, SNCA, SNX33, SNX8, SOD1, SOD2, SORT1, SP1, SPART, SPPL2A, SPRED1, SRD5A1, SREBF1, SRF, SRI, SRSF2, SSH1, ST8SIA4, STAP1, STAT5B, STX4, SULF1, SULT1B1, SULT4A1, SWAP70, SYBU, SYF2, SYK, SYNCRIP, SYP, SYPL2, SYT17, SYT7, TAOK2, TAOK3, TARDBP, TARS2, TAS2R20, TAS2R30, TBX5, TCAF1, TCAP, TCF7L2, TEC, TECR, TFB2M, TGFB1, TGFBR2, THBS4, TIAM1, TK1, TLR8, TMCO6, TMEM17, TMEM64, TMPRSS2, TMTC3, TNF, TNFRSF4, TNFSF10, TNFSF13, TNFSF9, TNKS, TNKS2, TOP2B, TOR1A, TPX2, TRAF2, TRAF6, TRAPPC4, TRIB3, TRIM21, TRIM8, TRIP6, TRMT6, TRPM8, TSC1, TSLIG3B, TSSK2, TTBK2, TTL, U2AF1, UBAC2, UBC, UBE2B, UBE2J2, UBE2V2, UBQLN1, UBR3, UBXN2A, ULK3, UMODL1, USF1, USP22, USP33, VAMP7, VASH1, VEGFA, VEGFD, VIM, VIP, VNN1, VPS26A, VPS4A, WASF1, WDPCP, WFDC10B, WNK2, WNT1, WNT5A, WNT9B, WTIP, XRCC6, ZBTB16, ZBTB17, ZC3H12A, ZC3H3, ZFP36, ZNF205, ZNRF4, ZP3
Column: bt-30-1-98-supple2.xlsx-GO_BP-Unnamed_151

Genes (819): ABCA1, ABCB4, ABCG5, ABL1, ABR, ACKR3, ACSL1, ACSL4, ACSS2, ACTB, ACVR1B, ADAM15, ADAM9, ADGRD2, ADGRF5, ADGRV1, ADRA2A, ADRA2C, AGER, AGT, AGTR1, AHNAK, AKAP6, AKT1, ALDOA, ALKBH1, ALOX15, ALOX5AP, AMER1, ANAPC11, ANAPC15, ANO6, ANXA1, ANXA2, ANXA8L1, AP2B1, AP4S1, APBB2, APCS, APH1A, APOB, APOBEC1, APOBEC3H, APOM, APP, APPL1, APTX, AREG, ARG2, ARHGAP30, ARHGAP35, ARHGEF18, ARHGEF19, ARHGEF9, ARID4B, ARL13B, ASB14, ASH1L, ASPH, ASXL1, ATF3, ATG14, ATOH8, ATP1A2, ATP1A4, ATP5F1B, ATP6V1C1, ATP8A2, AURKB, AVPR1A, AXIN2, B2M, BAD, BAG4, BAX, BBS2, BCL2, BCL2L1, BCL6, BCR, BEX1, BICD1, BID, BLM, BMP2, BMP4, BMP6, BMPR1A, BOLA2B, BORA, BPNT2, BRD2, BRK1, BRPF1, BRS3, C1QTNF1, C1QTNF2, C1QTNF4, C2CD3, C2CD5, C5, CACNB2, CAD, CAMK2D, CAMSAP2, CAND1, CARD14, CASP3, CAT, CAV3, CAVIN3, CCDC8, CCDC80, CCDC88C, CCL13, CCL19, CCL21, CCL3L1, CCL7, CCND3, CCNK, CCR3, CD1E, CD40, CD46, CD81, CD9, CDC27, CDC40, CDC73, CDH23, CDK5R2, CELSR1, CEP76, CFD, CFLAR, CHAF1B, CHIA, CHMP2A, CHORDC1, CHRD, CIRBP, CLASP2, CLC, CLCNKA, CLDN18, CLIC1, CLOCK, CMKLR1, CNOT3, CNR1, COL7A1, COTL1, COX15, COX7A1, CPEB1, CR2, CREB1, CREBL2, CREM, CRHR1, CRIM1, CROT, CSNK2A2, CSPG4, CT45A9, CTNNA1, CTNNB1, CTR9, CTSE, CTSK, CUL3, CUX2, CX3CL1, CXADR, CXCL10, CXCL12, CXCR1, CYBB, CYP2C9, CYP3A5, D2HGDH, DAG1, DBR1, DCN, DCST1, DCSTAMP, DDIT4, DDOST, DDX5, DDX60, DEFB126, DGAT2, DGKI, DHDH, DHX58, DHX9, DIAPH1, DIAPH3, DLL1, DLX3, DLX5, DMTN, DNAAF1, DNAH9, DNAJC10, DNASE1L3, DNM3, DNMT1, DOCK2, DPH2, DPM2, DROSHA, DSTYK, DTNBP1, DUOXA2, DUSP10, DVL1, DVL3, DYNLRB1, E2F1, E2F7, EDN3, EDNRB, EFNA3, EFNA5, EGF, EIF2AK3, EIF3E, EIF4G1, ELOVL6, ELP1, EMP2, EN1, EN2, ENHO, EPHA4, EPHB4, ERAP2, ERCC3, ERN1, ERO1A, ESPN, ESR1, EXOSC10, EZH2, F11, F2RL1, F8, FADD, FAF1, FANCD2, FASN, FBXW7, FCAR, FERMT1, FEZF2, FGA, FGF1, FGF4, FGF7, FGFBP1, FGFR2, FKBP4, FKTN, FLCN, FLNA, FMR1, FNBP1, FOLR1, FOXD1, FOXP2, FOXQ1, FTH1, FTO, FYB1, FYB2, FYN, FZD5, G6PD, GAA, GABARAPL2, GABRB1, GABRB3, GAK, GALNTL5, GATA2, GATA3, GBA2, GCG, GCGR, GCH1, GCK, GCLC, GDF3, GEN1, GHR, GHRL, GHSR, GIT1, GJA5, GNAI2, GNAL, GORASP1, GOSR2, GPC3, GPER1, GPR3, GPT2, GPX8, GRB2, GRID2, GRIN2D, GSN, GSS, GTF2H2, GTF2H3, H1-5, H2AB3, H3C1, H3C10, H3C14, H4C6, H4C8, H6PD, HARS2, HBEGF, HEG1, HGF, HLA-B, HLA-E, HLA-F, HMGB3, HMGCL, HOXA7, HOXB9, HRG, HSPA1B, HSPB1, HTRA2, HTT, HYAL2, ICAM1, ID1, ID4, IDE, IFNA2, IFNB1, IFNG, IFT80, IGLL1, IGSF3, IK, IKBKG, IKZF3, IL18, IL4, IL6, IL6R, ILK, IMPACT, INO80, INPP5F, IPO8, IRS1, ISCA2, ITGA1, ITPR2, IVL, JMY, JUN, JUNB, JUND, JUP, KAT2A, KAT2B, KAT6A, KAT7, KCNE1, KCNE2, KCNJ12, KCNK2, KCNMB4, KDELR1, KDM4C, KDR, KEL, KIAA0319, KIF18B, KIF26B, KIF2C, KL, KLB, KLF7, KLHL1, KRT6A, KRTAP21-1, KRTAP5-7, L1CAM, LAMA5, LCE1E, LCP2, LDOC1, LEO1, LGALS3, LGI4, LGR4, LILRA5, LIMK1, LMCD1, LMO4, LMOD1, LNPEP, LOXL2, LPAR1, LPO, LRFN2, LRFN4, LRP1, LRP2, LRP6, LRRC8B, LSM3, LYN, LYPD1, LYZL4, MACF1, MAGEF1, MAGEL2, MAP10, MAP2K1, MAP2K2, MAP3K14, MAP3K20, MAP3K21, MAP3K7, MAPDA, MAPK11, MAPK14, MAPK3, MAPT, MBD3L2, MCC, MCHR1, MET, MFF, MFN2, MGAT3, MGST2, MIA3, MICAL1, MINAR1, MINK1, MME, MNX1, MR1, MRPL51, MRTO4, MSH4, MST1R, MSX1, MT-ND3, MT3, MTG2, MTMR2, MTMR3, MTMR8, MTPN, MUC21, MUL1, MUSK, MYSM1, NBN, NCAPG2, NCOR1, NCSTN, NDUFS3, NECTIN4, NEDD4L, NFATC4, NFIB, NFKB1, NHS, NIBAN2, NIPBL, NKAP, NLE1, NLGN1, NLN, NLRC4, NLRP10, NLRP12, NOG, NOL8, NOS3, NOTCH1, NPR3, NPY2R, NQO1, NR1H2, NR1H4, NRBP1, NTRK2, NTRK3, NTSR1, NUCLEOLIN, NUDT16, NUMA1, NUP85, OBSL1, OIT3, OR10T2, OR2AG1, OR2T12, OR4D6, OR51E2, OXSM, P2RX4, P4HB, PAH, PAK1, PANX2, PARP6, PAXIP1, PCDHGA10, PDE12, PDGFRA, PDHX, PDPK1, PDS5B, PECR, PER2, PFN3, PGM1, PGM2L1, PHB2, PHC1, PHPT1, PI16, PINK1, PITPNM2, PKN1, PLA2G3, PLA2G4F, PLAUR, PLEK, PLEKHG5, PLK3, PLK5, PLXNA3, PLXND1, PMEPA1, POLB, POLDIP2, POLR1E, POLR1G, POM121, POU3F4, PPARD, PPFIA3, PPM1B, PPP1R37, PPP2R1A, PPP2R5A, PPP2R5B, PPP3CA, PRDM15, PRKAB2, PRKAG2, PRKCA, PRKCI, PRKCZ, PRKD1, PRKN, PROX1, PRRX1, PSMB1, PSMB5, PSMB8, PSMC2, PSMC6, PSMD1, PSMD4, PSMD9, PSME1, PSME4, PSTK, PTCD2, PTGES, PTGS2, PTK6, PTPN11, PTPN22, PTPN9, PTPRK, PUS1, RAB11A, RAB21, RAB26, RAB3A, RAB3GAP1, RAB8B, RAC1, RAD23A, RAN, RARG, RASA1, RB1, RBP4, RBPJ, RC3H1, RDH10, RDH5, RDX, REC8, RETREG1, REXO2, RFPL1, RHOA, RIMBP2, RIMS2, RIPK2, RNF112, RNF146, RNF167, RNF175, ROBO4, RORA, RPA2, RPS15, RPS23, RPS27A, RPS27L, RPS3, RPS6, RTF1, RUFY4, RUNX2, RYK, RYR2, SAP30, SAV1, SBF1, SCARB1, SCARB2, SCD, SCNN1A, SDAD1, SDHAF3, SEC13, SELE, SEMA3D, SEMA4C, SERPINE1, SESN2, SESTD1, SET, SETD2, SFN, SFRP2, SGMS1, SGO1, SGSM3, SH3BP1, SHARPIN, SHH, SHISA9, SHPK, SHPRH, SIRT1, SIRT2, SIX3, SKI, SKP1, SLC16A10, SLC16A5, SLC24A2, SLC24A5, SLC26A3, SLC33A1, SLC39A12, SLC47A2, SLC4A11, SLC4A8, SLC66A1, SLC6A3, SLC9A1, SLIT3, SLITRK5, SLX1A, SMAD2, SMAD3, SMAD6, SMPD2, SMUG1, SNCA, SOCS1, SOCS4, SORD, SOX9, SP1, SP3, SPARC, SPCS1, SPINT4, SPO11, SPR, SRD5A1, SREBF1, SRPX, SRSF3, SSTR5, ST14, ST8SIA3, STAR, STAT3, STAT6, STMN1, STOM, STXBP1, STXBP5, SULT1A3, SUMO1, SURF1, SYK, SYNJ1, SYT1, SYT17, TARBP2, TARDBP, TAS2R19, TAS2R50, TASOR, TBC1D30, TCF21, TDRD1, TERT, TET1, TFRC, TGFA, TGFBR3, THOC1, THY1, TICAM1, TIFAB, TIMELESS, TIRAP, TK2, TKFC, TLR8, TM7SF3, TMEM37, TMEM38A, TNR, TOR1A, TP53, TP63, TRABD2A, TRAK1, TRAPPC2L, TRERF1, TRIM14, TRIM39, TRIM46, TRIM6, TSEN54, TSG101, TTK, TTN, TUT4, TWIST1, TXN, UBA6, UBE2D1, UBE2L5, UBE2N, UBE2U, UBR2, UBR3, UFL1, UHRF1, UHRF2, UNC5B, UPF1, USP9X, VCP, VIL1, VIRMA, VTA1, VTCN1, WDR48, WDTC1, WEE2, WFIKKN2, WNT11, WNT2, WNT3, WNT3A, WNT4, WNT7A, WRN, XBP1, XCL1, XPO1, YARS2, YBX1, YES1, YOD1, YWHAB, ZC3H12A, ZC3H8, ZEB1, ZFAND2B, ZFPM1, ZFYVE1, ZNF385A, ZNF609, ZNF804A, ZNF830
Column: bt-30-1-98-supple2.xlsx-GO_BP-Unnamed_152

Genes (813): A2M, A4GNT, AACS, AAR2, ABCG8, ABITRAM, ABL1, ACADVL, ACOT11, ACOT4, ACSBG2, ACSL3, ACSS2, ADGRB1, ADGRF5, ADORA1, ADORA2A, ADORA3, ADRA1A, ADRB2, AGTR2, AIDA, AK3, AKT1, ALDH5A1, ALOX15B, ALPK3, ALS2, AMBP, AMELX, AMPD3, ANGPT1, ANKRD17, ANXA1, APIP, APOA1, AQP1, ARG1, ARHGAP4, ARHGAP40, ARHGEF18, ARL13A, ARNT, ARPC5L, ARPIN, ASB12, ASH1L, ATAD5, ATF4, ATM, ATP1B1, ATP2B4, ATP6V0E1, ATP6V1G1, ATP8A2, ATXN7L3, AUH, AUTS2, AVPR2, AXIN1, AZIN2, BABAM1, BABAM2, BAG3, BAIAP3, BANK1, BCL10, BCL2, BCL2A1, BCO2, BDNF, BECN1, BICD2, BIN1, BLNK, BLOC1S3, BLTP1, BMAL1, BMF, BMP2, BMP4, BMP5, BMPER, BMPR1A, BMPR1B, BNIP3, BPGM, BPTF, BRK1, BTK, C15orf62, C1QBP, C1QTNF3, C2CD3, C5AR1, CABIN1, CACNB3, CACNG7, CALCA, CALCR, CALM1, CALM2, CAMK1D, CAMK2G, CAPN3, CARD18, CARD8, CARHSP1, CASP1, CASP8, CAV1, CAV2, CAV3, CCDC66, CCDC78, CCL14, CCL19, CCL21, CCL22, CCL4, CCNE1, CCR4, CCR6, CD40LG, CD47, CD74, CDK1, CDKN2AIP, CEACAM1, CEMIP, CENPX, CFAP20, CFLAR, CGAS, CHD8, CHMP4A, CHMP4B, CHMP4C, CHP1, CHRD, CHRNA7, CLASP1, CLCNKB, CLDN4, CLEC16A, CLEC4C, CLEC4D, CLIC2, CLOCK, CLU, CMKLR1, CMTM6, CNGA3, CNOT4, CNP, CNPPD1, CNR1, CNR2, COG3, COL8A1, COMMD3, COMMD7, COX7A2, CPNE1, CREBBP, CREM, CRHBP, CROT, CRTAC1, CRX, CRYZL2P-SEC16B, CSF1R, CST1, CT45A8, CTDNEP1, CTNNA1, CTNNA2, CTNND1, CTNND2, CTSH, CTSL, CUZD1, CX3CL1, CX3CR1, CXCL10, CXCR2, CYB5B, CYFIP1, CYP2C18, CYP3A4, CYP4A11, DAB2IP, DBI, DBNL, DCN, DDX1, DEFA1B, DEFB104B, DENND4C, DIAPH1, DLG2, DLX1, DLX5, DNAAF4, DNAJC24, DND1, DNM1, DOCK3, DPH3, DPYSL3, DRD1, DRG2, DSCC1, DTNBP1, DUSP1, DVL1, DYNC1H1, DYNC2I1, E2F1, ECT2, EDN1, EDNRB, EFNA5, EFNB1, EGFR, EGR1, EID2B, EIF2AK3, ELOVL4, ELOVL6, EN2, EP300, EPHA1, EPHA7, EPHB6, EPM2AIP1, EPO, ERAP1, ERC2, ERCC3, ERCC4, ESPNL, ESR2, F12, F3, FABP4, FBXL17, FBXW7, FBXW8, FCER1G, FCGR3B, FCHO1, FER, FFAR3, FGB, FGF10, FGF2, FGF5, FGFR4, FKBP4, FLNA, FMR1, FNDC3A, FSTL4, FURIN, FUZ, FXYD2, FYN, FZD5, GABRB2, GADD45B, GADD45GIP1, GATA4, GBA3, GCC2, GCH1, GCK, GCKR, GCLM, GDF5, GHRH, GIGYF2, GIP, GJA8, GLDC, GLI2, GNA12, GNAQ, GPER1, GPI, GPR183, GPR35, GPR68, GPSM1, GRB14, GREM1, GRIK1, GRIN1, GRM6, GRWD1, GSKIP, GSTA1, GSTO2, GTF2B, GTF2H4, H2BC11, H3-3A, H3C2, H3C4, H3C7, H4C12, H4C2, HADH, HAMP, HAS2, HBEGF, HCLS1, HDAC2, HDAC3, HDLBP, HEY2, HGSNAT, HIF1A, HIGD2A, HIPK4, HLA-C, HLA-DQB1, HLA-G, HMGB1, HMGCR, HMOX1, HOXA11, HOXC4, HPN, HPX, HSPA9, HTT, IDH1, IFNA4, IFNG, IGF1, IHH, IK, IL10, IL17RA, IL18RAP, IL1A, IL22RA2, IL23A, IL23R, IL27, IL34, IL38, IL4R, IL6ST, IL7, INO80D, INSIG1, INSL3, INSR, IQCF1, IRF1, ISL1, ITGAM, ITPR3, JAG1, JARID2, JCHAIN, JDP2, JMJD6, JPH2, KANK1, KCNA1, KCNA5, KCNC1, KCNIP3, KCNJ8, KCNS1, KDM2A, KDM6B, KEL, KIF14, KIF5B, KIT, KITLG, KLHL40, KLK5, KLK6, KNG1, KRT6B, KRTAP21-2, KRTAP5-11, LAMA5, LAT, LBH, LCE1F, LCK, LDB1, LDLRAP1, LFNG, LGALS3, LGALS9, LMTK3, LOX, LOXL3, LPAR3, LRFN3, LRIG2, LRP12, LRP5, LRRC8C, LRRC8E, LSM14A, LYN, MAGEF1, MAJIN, MAP2K2, MAP2K7, MAP3K13, MAP3K7, MAP9, MAPK1, MAPK13, MAPK7, MAPK8, MAPRE3, MARK2, MCEE, MCF2L, MCHR1, MCL1, MDFI, MECOM, MED14, MEF2C, METTL21C, MFHAS1, MGAT5B, MGMT, MGST2, MICU2, MIF, MIS18A, MMP9, MNS1, MOCOS, MORF4L1, MPC2, MRPL14, MRPL20, MRPL30, MSH5, MSH6, MT-ND4, MTCP1, MTERF4, MTIF3, MTM1, MTMR14, MUL1, MYC, MYH14, MYH6, MYOCD, MYOM1, NAA10, NANOG, NANOS2, NCOR1, NCOR2, NCSTN, NDE1, NDUFV1, NEDD4L, NEFH, NEK10, NELFE, NEUROD2, NFATC4, NFKBID, NGF, NHERF1, NINJ1, NKX2-2, NKX6-1, NLE1, NLRP1, NLRX1, NMRK1, NOD2, NPFF, NPLOC4, NPNT, NPY5R, NR4A3, NRP1, NRXN1, NSDHL, NT5DC4, NTRK3, NUF2, NUP153, NUP35, NUP62, OAS2, OGT, OPA1, OPRD1, OPRK1, OR14C36, OR4D11, OR6P1, OR8B8, OSR1, OTOP1, OTULIN, OTX1, PACSIN3, PAF1, PAQR3, PAQR7, PARD6A, PBK, PCDH11Y, PCDHGA9, PCNA, PCSK9, PDCD10, PDCD1LG2, PDGFB, PDGFRB, PDP2, PDX1, PFKFB2, PHF1, PHKA1, PHYKPL, PIDD1, PIGV, PIK3C2A, PIK3C3, PKD2, PKIA, PKP1, PLCB1, PLCE1, PLD6, PLEKHA2, PLEKHA4, PLEKHG1, PLOD3, PLPPR5, PMAIP1, PNPLA8, POLE4, PON1, POP5, POU2F2, POU4F2, POU4F3, PPM1G, PPP1R1B, PPP2R5A, PPP3CB, PPP4R3B, PRKAA1, PRKAR1A, PRKCB, PRKCE, PRKCQ, PRKD1, PRKD2, PRM2, PRMT1, PROM2, PRPH2, PRPS1, PRUNE1, PSEN1, PSMB2, PSMB6, PSMC3, PSMD1, PSMD2, PSMD5, PSME2, PTCH1, PTF1A, PTGER3, PTGER4, PTHLH, PTK2B, PTPN2, PTPRA, PTPRG, PXN, RAB11A, RAB14, RAB3B, RABL2B, RAD54B, RAD9B, RAF1, RAP1A, RAPGEF2, RASAL3, RBM38, RBM46, RBMS3, RBMXL2, RC3H1, RC3H2, RCVRN, RDH12, RDH14, REST, RETREG1, RGN, RHO, RHOA, RICTOR, RMI1, RMI2, RNF180, RNF31, RNF4, RNF8, RNMT, ROCK1, ROCK2, ROPN1B, RORA, RORB, RPA2, RPA3, RPL13A, RPL36, RPS16, RPS24, RPS28, RPS7, RSAD2, RSL24D1, RTKN, RYR3, S1PR1, SCNN1B, SCRIB, SDC4, SDHAF2, SEC13, SELENOT, SEMA5A, SENP3, SERINC3, SERPINA9, SERPINE1, SERPINI1, SETMAR, SETX, SFN, SFRP1, SGPL1, SH3GL2, SHANK1, SHANK2, SHMT1, SIAH2, SIN3A, SIRPG, SIRT1, SLC13A5, SLC16A4, SLC25A19, SLC25A38, SLC25A4, SLC26A9, SLC34A1, SLC36A1, SLC37A2, SLC41A1, SLC6A8, SLC8A3, SLIRP, SLITRK6, SMAD3, SMAD4, SMAD7, SMARCA4, SMARCD3, SMO, SMPD3, SMYD2, SNAPIN, SNPH, SOCS2, SOCS5, SOD1, SOX11, SOX18, SPI1, SPICE1, SPIN3, SPIRE1, SQLE, SRC, SREBF1, SRPX2, SRSF4, SSTR5, STAP1, STAT1, STK4, STRA6, STX1A, STX4, STXBP2, STXBP6, SUFU, SWAP70, SYNJ2BP, SYNPO2L, SYT12, SYT13, SYT17, SYT4, TAC1, TAOK1, TAPT1, TAS2R20, TBC1D22A, TBC1D4, TCHP, TENT4B, TGFB1, TGFB3, THEMIS, THUMPD2, TIPIN, TKFC, TLK2, TMBIM6, TMC1, TMCO1, TNFRSF13B, TNFRSF18, TNNI3K, TOMM7, TP53, TP53BP1, TRAPPC2, TRAPPC9, TRIM21, TRIM27, TRIM44, TRIM58, TRPC5, TRPM4, TRPM6, TRPV4, TSLP, TTL, TUBG1, TWSG1, TXN, TYROBP, UBA52, UBE2D2, UBE2G2, UBQLN4, UBR4, UBR5, UBXN2A, UCHL5, UCN, UFL1, UGGT1, UNC13A, UNC5D, USP17L2, VAV1, VCP, VDR, VPS35, VPS4B, VSIR, VTN, VWA2, WAPL, WAS, WDR19, WDR45, WDR82, WNT3, WNT5A, WNT9A, WT1, XBP1, XCL1, XDH, YWHAE, YY1, ZC3H12A, ZFAND2B, ZFP36, ZFP69, ZFPM2, ZG16B, ZHX2, ZNF365, ZNF385A, ZNF501, ZW10
Column: bt-30-1-98-supple2.xlsx-GO_BP-Unnamed_153

Paper: PMC8724844 (part 63 of 138)
